Paper: PMC6779110
Gene lists read by software from the paper's tables and supplementary files (Rummagene). Names were converted to human gene symbols, whatever the organism studied; row order is not kept.

Column: Table_2.docx-0-Gene_name
Caption: enrichment analysis for the target genes of LINC00460 as predicted by MEM database ( **Supplementary Table 2**)  Click here for additional data file
Genes (70): ADAM19, ADORA2B, AHNAK2, AMIGO2, ANXA2, ARL4C, BMAL2, CACNA2D4, CATSPER1, CAV1, CAVIN3, DCBLD2, DPY19L1, ECM1, EFNB2, ELK3, EMP3, EREG, FRMD5, GFPT2, GLIPR1, HKDC1, HMGA2, HPCAL1, HRH1, HYCC1, IL31RA, IRAK2, ITGA5, KCNN4, LAMB3, LAMC2, LETM2, LGALS1, LOXL2, MET, NIBAN2, NME7, NT5E, OSBPL3, PHLDA1, PLAUR, PLEK2, PLP2, PMEPA1, PRKCA, PROCR, PXN, S100A11, S100A16, S100A2, S100A3, S100A6, SERPINE1, SH3KBP1, SHC1, SLC20A1, SRPX2, ST3GAL6, STARD3NL, STEAP1, STK17A, STX1A, SYNJ2, TGFA, TGFBI, TIMP1, TMEM158, TMSB10, TNFRSF12A
